Source: Rummagene, which extracts columns of genes from supplementary tables. Genes are given as human symbols even where the study used another organism, and not in the table's order.

Genes (9): RBBP6 ASH1L CDC16 SPTAN1 KDELR1 CLTA SETD2 COPB1 KAT2A
Column: 12920_2023_Article_1458.nxml--Degree
Caption: were used to process the PPI network to identify the top 10 genes (Table **2**)  The top 10 genes identified by five algorithms of the cytoHubba, including EPC, MCC, MNC, DMNC and DegreeCOPB1KDELR1SPTAN1TMED9CLTASETD2CDC16RBBP6KPNB1ASH1L

Genes (9): SPTAN1 KDELR1 CLTA CDC16 COPB1 ASH1L SETD2 RBBP6 RNF4
Column: 12920_2023_Article_1458.nxml--MNC

Genes (9): SPTAN1 KAT2A ARHGAP1 RNF4 TMED9 RBBP6 CDC16 GAK KDELR1
Column: 12920_2023_Article_1458.nxml--DMNC

Genes (9): CDC16 KDELR1 TMED9 SPTAN1 CLTA RBBP6 SETD2 ASH1L COPB1
Column: 12920_2023_Article_1458.nxml--MCC

Genes (10): COPB1 TMED9 SETD2 SPTAN1 CLTA KDELR1 RBBP6 KPNB1 ASH1L CDC16
Column: 12920_2023_Article_1458.nxml--EPC

Paper: PMC10009990
